Paper: PMC12779551
Gene lists read by software from the paper's tables and supplementary files (Rummagene). Names were converted to human gene symbols, whatever the organism studied; row order is not kept.

Column: 41593_2025_2118_MOESM1_ESM.pdf-1-ALS2
Genes (6): C9orf72, ANG, CHCHD10, ANXA11, CCNF, ATXN2

Column: 41593_2025_2118_MOESM1_ESM.pdf-1-CHMP2B
Genes (6): ERBB4, DAO, DCTN1, FUS, FIG4, GLE1

Column: 41593_2025_2118_MOESM1_ESM.pdf-1-HNRNPA1
Genes (6): NEFH, KIF5A, OPTN, PFN1, NEK1, MATR3

Column: 41593_2025_2118_MOESM1_ESM.pdf-1-SETX
Genes (6): SPG11, SQSTM1, SS18L1, TAF15, SIGMAR1, SOD1

Column: 41593_2025_2118_MOESM1_ESM.pdf-1-TARDBP
Genes (6): VCP, UBQLN2, TIA1, TBK1, VAPB, TUBA4A

Column: 41593_2025_2118_MOESM3_ESM.xlsx-Table_4-Supplementary_Table_4_Differentially_Expressed_Genes_SALS_vs_Control
Genes (190): CHTF18, SLAIN2, ZNF562, VPS16, HSD11B2, WAPL, LARP4, P3H3, KRAS, KAT2A, HOOK2, SLC12A5, FOXRED1, THAP2, SPTSSA, CLEC2L, SPTBN4, ARF4, GRIPAP1, GMPPA, UBE2W, LPAR2, RHOA, PIP5KL1, ZNF175, UBTD2, ARRB2, GDF7, POTEJ, ATG5, TMEM87A, ECM1, NECAB3, CLN6, HIGD1A, TAOK1, CHCHD6, ZNF470, ZNF24, ARL5B, DGKZ, ALAD, MAP3K12, OR56A4, ZNF692, PDE12, RGS11, TMEM175, ZMAT3, SYT14, GPATCH2L, INTS3, UNC5A, AP1S2, DNM1, ADAM10, NUFIP2, TMEM59, MST1, ZBTB33, CEP350, MEF2A, SLC27A3, RILP, TIPRL, BOK, MORC3, AK8, RRP15, AGAP2, BTNL9, CCDC78, AJM1, RSPRY1, VCPIP1, FEM1C, CYP2U1, AGFG1, CLVS2, NEIL1, FGF17, YTHDF3, OGFOD1, RAB21, CCDC126, PSMD12, UVSSA, GPM6B, FAM133A, C1QTNF4, ANKIB1, NIPA2, SPPL2B, SEPTIN5, ARL5A, CC2D1A, TMEM91, TOPORS, IZUMO4, CHKB, ATXN3, KPNA3, TMEM25, CROCC, MYG1, TCEAL1, RO60, LAS1L, PDS5A, PRIM2, SLC25A29, EXD3, OSBPL11, MRNIP, WRAP73, RBM27, SPRTN, EVL, MYO15B, WDR26, HDIP1, BDH1, CRHR2, SOCS4, CEP131, HMCN2, RP2, AP3B2, NUFIP1, ANKRD50, RAD54B, NME4, CEBPZOS, NIPA1, METTL26, MECR, CPT1B, RAPGEFL1, HDAC10, IDUA, NPAT, SLIT1, OSBPL8, HCRTR1, PNPLA8, CLINT1, RAP2A, CAB39, TMEM267, ARFGAP3, GNB3, TMEM145, PIDD1, TRIM17, MIER3, TM9SF3, HSPA13, LIME1, H3C6, PCNP, FAM156A, PIGZ, ANTKMT, ZNF71, ARF6, SPIRE2, ARHGAP33, XIAP, CCS, MOB1B, CGGBP1, TMED7, SUZ12, ANKRD13C, RIF1, KIF5B, MRPL19, CXADR, GGT7, CARMIL2, GPBP1L1, ABCC8, PTBP3, NDUFV1, ANO8, TMEM237, LAMA5, LYSMD3, CCDC74A, YBX1

Column: 41593_2025_2118_MOESM3_ESM.xlsx-Table_4-Unnamed_1
Genes (191): SEPTIN5, OSBPL11, SLAIN2, TMEM91, TAOK1, CHCHD6, ZNF175, SPTBN4, HOOK2, LAS1L, ANKRD13C, MORC3, ARFGAP3, NIPA1, THAP2, WAPL, CRHR2, ZNF562, UBE2W, AGFG1, RIF1, TMEM267, SLC27A3, TIPRL, PRIM2, MRPL19, SPIRE2, VCPIP1, NDUFV1, SUZ12, HMCN2, GMPPA, NECAB3, RO60, GDF7, AP1S2, METTL26, RSPRY1, INTS3, RP2, UBTD2, HDAC10, P3H3, SLC25A29, ANTKMT, DGKZ, SLC12A5, ZNF71, CHTF18, RILP, ARL5A, H3C6, PCNP, TMEM175, MIER3, CROCC, ALAD, CCDC126, GNB3, TRIM17, SLIT1, GRIPAP1, NME4, MYG1, PIDD1, AJM1, BDH1, RBM27, MAP3K12, PAXX, ATG5, ANKRD50, ECM1, RGS11, TMEM59, SOCS4, CGGBP1, ATXN3, GPATCH2L, NEIL1, MEF2A, GPBP1L1, ARF4, PNPLA8, MST1, ARHGAP33, TMEM145, CXADR, CLEC2L, HSPA13, PTBP3, SPPL2B, KPNA3, CLVS2, SYT14, C1QTNF4, CC2D1A, OR56A4, NUFIP2, HDIP1, ABCC8, NPAT, LARP4, CEBPZOS, TM9SF3, OSBPL8, ANO8, AP3B2, MOB1B, HIGD1A, TMEM87A, MRNIP, KIF5B, CLN6, CYP2U1, ZNF692, OGFOD1, UNC5A, CEP350, ZMAT3, EVL, PDE12, MYO15B, BTNL9, KAT2A, CCS, TCEAL1, ARRB2, RAPGEFL1, CAB39, LIME1, IDUA, CCDC78, FAM156A, ADAM10, GPM6B, FGF17, ANKIB1, XIAP, CCDC74A, CEP131, HCRTR1, IZUMO4, PIP5KL1, RAD54B, LPAR2, NIPA2, KRAS, SPTSSA, PDS5A, MECR, ZBTB33, AGAP2, EXD3, WDR26, ARL5B, RAB21, GGT7, DNM1, BOK, WRAP73, LAMA5, RRP15, ARF6, TMED7, PSMD12, AK8, PIGZ, ZNF24, ZNF470, RHOA, UVSSA, CHKB, YBX1, TOPORS, FEM1C, FOXRED1, YTHDF3, NUFIP1, CPT1B, HSD11B2, VPS16, SPRTN, CARMIL2, RAP2A, LYSMD3, CLINT1, TMEM25, TMEM237, POTEJ, FAM133A

Column: 41593_2025_2118_MOESM3_ESM.xlsx-Table_6-Unnamed_5
Genes (461): LRATD1, RNF180, EDA2R, TCF4, FOXRED2, SBDS, EPHA10, SLITRK5, DNAAF9, EIF2S3, GIGYF1, SCN3A, ZMIZ2, TRAPPC11, RUNX1T1, STRIP1, ZNF138, MKRN2, CNIH1, RANBP9, HFM1, CTSB, SNX32, CLIP1, LETMD1, TXNDC15, THOC2, PTPRA, ZSWIM3, BEGAIN, CYP2D7, MYLK, OTUD4, CDC16, CEP89, OSBPL6, SNRNP35, FOXN2, PTPRN2, KMT2D, KLHDC9, TRAPPC12, UNC79, GOLGA4, ADGRL1, SH3GLB2, ZNF621, PARK7, CEP192, IGSF8, SPOCK3, CSNK1G3, FUZ, CSRNP2, ZNF566, BPTF, TTC1, BEX1, JDP2, ATG9A, IL17RD, RAB11A, MADD, ETFRF1, PPIL2, UTS2, DRAXIN, KDM5A, COMMD6, GOLIM4, ANO3, MFAP3L, LRRC40, ODF2L, AHSA1, PSMB1, HACD1, MAPK9, SELENON, LRFN5, USP20, AKAP1, PAXX, RACK1, PXK, ARMC6, GPALPP1, WBP2, PAN3, AP1AR, CGREF1, RANGAP1, RAB27B, RNF19B, DGUOK, MON2, HGS, PFDN1, GTF2H5, SCYL2, ALS2, WDR43, SOX5, WARS1, FBXL2, LRP6, RDH13, COX5A, CNDP2, DST, LRRC7, ARHGAP33, PPP2R3A, PPA2, TOM1, RPS20, MAPK8IP1, YPEL5, HEATR3, GTF2A2, CAMLG, ACAD10, WSB1, CAMSAP1, ADAM22, ZNF277, WAPL, GATD3, NRBP2, C14orf39, STK39, PXDN, CLOCK, MZT2A, WASHC5, RABL2B, TMEM196, DENND6A, CHPT1, STARD3, AHDC1, IDUA, UNC13A, XRN1, NDUFAF6, CACNA1B, RNF24, NOSIP, CPNE3, ZC3H14, TRA2A, CTBP1, PLEKHA8, AP3S1, GFM1, SYT1, USP9Y, CCDC14, SEPTIN6, BCL7A, FERMT2, FAM53C, YBX3, AMPD3, VPS37A, KIAA1191, USP16, NFIA, TMCC1, DRP2, SPATS2L, ETFA, HYOU1, CSMD3, ZSWIM5, EXOC2, BCL2L11, AMPD2, CELF5, NCOA7, GHITM, ST3GAL5, SOS1, UVSSA, TPI1, CYRIA, GPRASP1, BAZ2A, SUN1, RABEP1, RBL2, BDH1, MTRF1L, SFXN4, PTS, NSG1, MDH2, TARBP1, SETBP1, EFCAB7, PTPN3, HENMT1, COPS8, GABARAPL2, CEP162, TTC3, DDX20, CANX, WDR47, ATXN2, SRD5A1, ZC3H7A, PICALM, AKTIP, ARRDC3, FKBP7, SEMA5B, TP53I13, ATP6V1C1, RTN3, SEPTIN7, SNCAIP, ERMP1, YES1, CBLN2, MCCC2, C11orf68, PRKD1, PHC1, PBX3, WASHC4, PPIL6, GRK5, FSIP2, MORF4L1, PHKB, CDK17, AGFG1, PLEKHB2, PPM1L, TOMM40, GABRA5, REPS1, NLN, GNAS, SEC63, ANKRD11, GAS6, FBXL19, PRR14L, ZFTRAF1, RERG, RIOK1, FAT1, OGFRL1, NOVA1, PQBP1, ASAP2, ERC2, NBN, TRIOBP, JUP, UST, RPAIN, RAD17, TMEM181, ZMAT4, C19orf53, SLC8A1, MINDY3, RPS27L, TMEM106B, POLR1A, HAGH, STAM, MVD, PCBP3, HGSNAT, SERBP1, RPS14, DFFB, LARS1, MAN2A2, ARMC10, NETO1, TMEM98, OXSR1, SETD5, ZBTB44, SIMC1, IQGAP1, MYEF2, FAM184A, DDX25, ERI2, AP3D1, ZNF248, PIP5K1A, TTPAL, DNAAF5, NCOR2, RIMBP2, CPNE4, IQSEC2, PPP1R12A, GSE1, THBS2, CCDC90B, CACNA2D3, LTN1, CDK14, RUNDC3B, DHX34, HDAC7, TRMU, DCP2, TRAPPC4, TCERG1, ALPK3, RPS6KC1, ANO6, GOLM1, RNLS, BACH2, PTN, MPPED2, EEF1D, R3HDM1, SRRM4, OCIAD1, PLK3, XIAP, PRKCI, RPS5, CIC, RARS2, SNAP91, ATP9B, ATP6V1H, CSGALNACT2, ABCB10, NDUFB5, CGGBP1, REEP1, NDUFB6, TSPAN15, HUS1, AACS, FUT8, IFT122, RPRD1A, DNAJC11, GTPBP8, KDM5D, DCX, PUM3, LMBR1, ATXN2L, PPM1A, DYNLT5, HINT3, EIF5A, NRXN1, ZNF638, DZANK1, SOCS4, EIF2AK3, MRNIP, TM7SF2, RBBP4, WASHC3, PCDH11Y, NAPB, NIT1, EXD2, DIXDC1, P3H3, MAP2K6, FANCC, FLII, KHDRBS3, NMRAL1, SNX16, RUNDC3A, PPFIA4, NISCH, METTL9, SLC38A1, GUF1, NT5DC3, CLCN7, LZTS3, DTX4, DZIP3, CAT, HELZ, ACHE, ATP8B2, TMEM87B, CELF4, GNG2, WDR4, ZNF326, ABCC8, FEZ2, HNRNPA3, SCAI, CHGA, FAM13B, IFT81, DPY19L1, HDAC9, ALG13, SDCCAG8, DPCD, ITPA, CPT1C, UGGT2, CACNA1E, ECPAS, POGLUT3, HM13, RASA4B, ZDHHC16, RPL28, SNX17, DHCR7, EEIG2, PTCD3, KCTD6, MAST4, CSNK2A2, ATP1B2, SIL1, HECA, FHIP2B, RADIL, VPS13C, TFDP2, PITPNM1, TPK1, UBE2J1, ZFP69B, STRN3, SRSF10, MRPS35, MET, LPCAT4, GPX4, TMUB1, NEO1, CNP, GREB1L, C4orf33, ALG1, TUBGCP2, SCRN3, USP25, ZBTB40, TRPC4AP, TTLL7

Column: 41593_2025_2118_MOESM3_ESM.xlsx-Table_8-Supplementary_Table_8_Differential_splicing_SALS_vs_Control_overlap_with_genes_responsive_to_TDP43_knock-down; 41593_2025_2118_MOESM3_ESM.xlsx-Table_8-Unnamed_1
Genes (18): CHGA, ZMAT4, RAB27B, IFITM10, RUNDC3B, NSG1, SEMA5B, RERG, XRN1, HINT3, WDR47, ACHE, NDUFB6, PTN, GNAS, AMPD3, MSANTD4, SLC8A1

Column: 41593_2025_2118_MOESM3_ESM.xlsx-Table_8-Unnamed_11
Genes (16): ZMAT4, CHGA, SLC8A1, NDUFB6, SEMA5B, RERG, ACHE, RAB27B, RUNDC3B, WDR47, HINT3, PTN, NSG1, AMPD3, GNAS, XRN1

Column: 41593_2025_2118_MOESM3_ESM.xlsx-Table_9-Supplementary_Table_9_Differentially_Expressed_Genes_Riluzole_Treated_vs_DMSO
Genes (588): OPRD1, SPOCK2, MATK, SLC24A3, COPS8, MEIS2, MYCN, KIRREL3, CPNE2, HR, FAM171A2, GTF3C1, AKAP12, FGF5, DEK, CALM3, SPP1, WASF1, ELK1, MIIP, IQCN, SMTN, PMAIP1, AP4E1, LY6H, MED29, LRRC8A, NXN, INF2, BNIP3, SYCP2, CEP131, GPR162, SLC16A3, PCP4, NFKB1, ARHGAP33, SBK1, SPR, MARCKSL1, SECTM1, VSTM2L, LCOR, QRFPR, FBXO46, TACC2, POU3F1, CDK14, TRH, MDK, FLT4, SLC30A10, ZNF547, FOXO6, INSYN1, ARID4B, COL4A2, SCYL3, WEE1, CRIP2, MAF, PRX, FAM162A, PODXL2, PPP2R2C, KLHL1, PAQR9, LSM4, SAXO2, FZD5, DLGAP3, LMTK1, ANTXR2, CPNE7, KISS1R, ACTB, JPH3, GNAO1, CA11, SEMA4D, NR6A1, SSX2IP, HS3ST4, TRIM67, PCSK1N, PLXNA4, PFKL, WIPF3, SYT1, SH3RF1, HOXC9, FXYD7, NHERF2, ABCB1, PHYHIP, THBS1, HTATSF1, ZNF407, CADM3, YBX2, APBB1, SCART1, ZNF507, SNCA, FMNL3, RAE1, AGO1, CXCR4, RASGRF1, SERPINI2, CLCN5, NYAP2, SALL1, GBE1, SPTSSB, BBLN, TXLNA, AGTPBP1, ANGPTL4, CIB2, DDAH1, ADGRG2, PCSK4, BLM, CHGB, SYNJ2, STXBP4, PIK3CA, CHST11, APLP1, GPR137C, PRR7, TFRC, ELFN1, LINGO1, ZDHHC11B, METAP1, GPR161, CAMK1D, SPTSSA, ZDHHC21, NT5DC2, VDR, HOXB6, IL6ST, FNDC10, MYADM, NMT1, EFCAB5, SVIP, PKM, CCNC, LY6E, PGD, CACNB2, SLC16A2, NRXN2, FGD5, RAP1GDS1, TM9SF3, IDH3A, PACS1, PIEZO2, ZBTB7A, HCN2, HOOK3, HTR5A, TNNT1, PAICS, ASCL2, DGCR8, VIM, ANTXR1, ABCG1, TMX3, NXPH1, ACLY, E2F6, GOT1, TSPAN15, ICAM5, KPNA1, FIBP, HK2, TMEM165, ERG28, NDST3, NPTXR, KCNF1, PSMD11, CDHR1, PPP2R1A, HOXC4, LRFN1, HIF3A, SUFU, KCND2, CDC42EP3, COL6A6, NSG1, CRHR2, CTXN1, RRM2B, YIPF4, KIF26B, C20orf96, ZSWIM4, PTPRA, ATP1A3, WSCD1, CEP152, VSTM2B, GRIN2D, SCAMP2, ENTREP2, SERINC1, PFKP, ADCY2, MCFD2, SLC25A37, CNIH2, SMG7, PRTN3, BASP1, CDH8, SNRNP70, NRAS, TMEM35A, ENO3, GPRIN1, LMTK3, F8A1, YWHAQ, DOC2B, PPP1R1A, CNOT6L, KDSR, TSTD2, FXYD6, MPPED1, CCDC124, CBS, MASP1, CACNA2D2, FAM8A1, SCAPER, PIK3C3, SULF1, MTSS1, RNF187, NDFIP1, FARP1, DDIT4, ZNF469, THY1, NXPH3, CNST, EVL, YTHDF2, DUSP2, HDAC4, SLC24A4, MGAT3, APOL2, ATG4A, IGFBP2, TMED5, TMEM245, PGAM1, SLC7A6, RERG, TXNIP, SLC25A12, SLC5A3, BATF3, DPYSL3, ACSL1, PAWR, MAP3K14, RAB3A, RAMP1, FGF1, ATF5, FAM229A, LHFPL6, CTNNA2, EGLN1, PRNP, MAFA, ZMIZ1, IGLON5, NIM1K, KCNC1, CLOCK, NEFM, CACNA1A, LHPP, SMOC1, HOXD4, RNF208, PI4KA, RSPO4, FGF11, GALNT9, ADCY1, CHMP2B, CRADD, ZMPSTE24, DCLK3, FAM135A, KDM3A, POFUT4, HHIP, SLC6A9, SPRED1, CCND1, DCBLD2, PALM3, SAR1B, DPCD, HK1, ATAT1, BLTP3A, HEPH, ERBIN, SHC3, MTA3, CCP110, EPHA3, COL18A1, MMP16, DARS1, PTPRJ, FOXO4, SLC12A2, EDF1, EPN1, RTN1, GNG7, PRPH, RHOB, QRICH2, PYGO2, WNT10B, PRKX, ACSS2, ATP2C1, ATP5MC2, PCDH18, FBXL19, RNF103, N4BP1, NYAP1, SRGAP1, RNF150, TMTC3, WDR19, GLRX2, UACA, RSPH9, PFKFB3, TFAP4, ACTG1, SEMA7A, FBLN1, PSMC2, PLXNA2, MFGE8, TRIM47, SECISBP2L, SRGAP2, ABCA1, PPFIA4, PTGES3L, SLC2A1, RHOF, LAYN, GRIP1, RGS11, ARHGAP20, HPCA, RIMS3, TBL1X, HDAC2, CACNA2D1, RGMA, INA, RAC3, USF3, LITAF, ZNF385C, CDH6, KDM4B, SYN1, STC1, PLOD1, UBE2W, RTN4R, METTL9, TUBB2B, LGI4, MME, CACUL1, FDPS, ANK1, PGGHG, MC4R, CCDC184, PRSS56, TFR2, MNMIP1, SREK1IP1, VSNL1, FSCN1, TNIP1, ENO1, NR2C2, MIER1, SLC7A11, TPI1, GAP43, VEGFA, GLRA1, NFIA, RASGRP1, PITHD1, TOX2, ALDOC, AP2B1, COL23A1, DDX52, LMAN2L, DCP2, GPI, MT3, ACSL4, ATG12, PCDH11Y, ETNK2, KIDINS220, PRRG4, FOXP1, SYNPO, ATF7IP, PITPNB, TTC33, PPFIA2, CDH22, PRKCG, KIF3B, FGFBP3, NF2, TRPM2, NRGN, RGS19, RRN3, SEZ6L2, RARS2, ENO2, REC8, CDHR3, MKX, NTM, FUT3, CCDC85C, BTRC, SHISA4, PLPPR2, PGM1, B3GNT5, TAFA2, LYST, SMARCD3, NPLOC4, PFKFB4, CPNE4, PCP4L1, ZNF704, SHROOM4, NADK, CHST2, ELMO1, CAMTA2, C20orf204, NEFL, VN1R1, IGF2R, BACE1, TRAP1, FRMPD1, NEFH, GALNT3, ARHGAP44, SECISBP2, KCNN1, ITPR1, ZBTB7C, FMNL1, SLC26A11, KBTBD11, RAB27A, ZNF655, CRMP1, NREP, MMP17, TUSC3, PGK1, ZEB2, PRMT8, F12, ATG9B, CCDC85A, SEMA5A, GRB2, NEDD4, PTGER4, MARK4, PGAM4, GMDS, HSPB6, FADS2, MAP3K6, PTPRG, DENND1C, API5, ZNF503, MXD4, DNAH6, H2AZ2, EFNB3, KLHL4, UNC119B, RNASEH1, PSMF1, PLEKHD1, TRIM7, RBFOX3, SHLD3, PHF20L1, LINGO3, PLCH2, ETV5, STMN3, TUBB4A, VAT1L, AKAP6, RCN3, NPFFR2, TCERG1L, UNG, PBX4, BOK, MAP3K8, PCDH19, PLD1, MTM1, PBX3, PIGX, LRRC15, UFSP2, IKZF4, KCNB1, SHC4, DPY19L3, RNF157, AKAP1, KCNB2, PLEKHM1, EBF3, ATG16L2, METRN, STMN1, ARHGAP45, DDX60L, PRR36, TMEM132E, PDK1, ATP1B2, DPYSL4, SIPA1, RHOA, NKAIN3, ASIC2, ZKSCAN8, NECAB2, EIF3CL, NELL2, SCARF2

Column: 41593_2025_2118_MOESM3_ESM.xlsx-Table_9-Unnamed_1
Genes (593): ERG28, APBB1, NXPH3, FXYD6, CCDC85A, CRADD, PCDH18, PSMD11, C20orf96, PIK3CA, FGFBP3, PPFIA2, CRIP2, STMN3, NDST3, ACTG1, ABCB1, RAP1GDS1, ARID4B, TPI1, CHMP2B, PRMT8, EIF3CL, TMEM35A, SPP1, SNRNP70, MTM1, MEIS2, EGLN1, TFAP4, SCARF2, METAP1, FAM162A, RAB27A, MT-ND6, LRRC15, LINGO1, SYNJ2, ZNF704, RNF150, MED29, PGM1, MASP1, PODXL2, ZSWIM4, JPH3, SPRED1, CAMK1D, NEFH, MARCKSL1, ZMPSTE24, RAB3A, HTATSF1, PRX, BBLN, ATG16L2, PLEKHD1, DEK, BTRC, ATP5MC2, CHST2, ATAT1, LY6H, BATF3, GBE1, RHOF, TUSC3, UFSP2, SRGAP2, SECISBP2L, NFKB1, EFNB3, CNST, ARHGAP44, DCBLD2, FDPS, ANK1, LYST, RNF157, FBXL19, METRN, DDAH1, APOL2, PLOD1, CAMTA2, NPLOC4, TXLNA, GPR161, PCP4, IQCN, ETNK2, CRMP1, F12, RERG, SYNPO, NRGN, KDM3A, GRIP1, SEZ6L2, SAXO2, ACTB, NYAP1, FARP1, APLP1, METTL9, MIIP, SERINC1, PGAM1, PGGHG, MXD4, PRSS56, IGFBP2, TNNT1, RSPO4, FMNL1, NYAP2, KIRREL3, CACNB2, DARS1, VSTM2L, PRKCG, ATG9B, POFUT4, COL18A1, DGCR8, RIMS3, RARS2, NECAB2, GRIN2D, SEMA4D, CADM3, PLEKHM1, GALNT9, CDH22, FIBP, TMEM132E, RAMP1, ZNF469, PLXNA2, SMOC1, TRPM2, NXN, WDR19, NRAS, SVIP, COL4A2, NADK, SMTN, ACLY, FGF5, CCP110, ANTXR2, OPRD1, ABCA1, CACNA2D2, UACA, ATG4A, SALL1, INF2, YIPF4, GAP43, PRR7, RASGRF1, PTPRA, DCP2, PCSK4, USF3, ACSL1, UNC119B, CDHR3, RRN3, TRIM7, NF2, MTSS1, FAM229A, FADS2, RAC3, THY1, ZDHHC11B, KLHL1, MKX, GRB2, PRKX, TRAP1, SHC4, EBF3, WNT10B, GALNT3, ICAM5, GNG7, PTGES3L, MAP3K6, MDK, MC4R, ETV5, QRICH2, CHGB, ERBIN, SLC24A4, MAP3K14, HOXC4, SECISBP2, NMT1, ZNF385C, EPHA3, SPTSSA, LMAN2L, MFGE8, RNF103, PCSK1N, NR2C2, KCNB1, ZBTB7A, DUSP2, ATG12, GMDS, AGTPBP1, FGD5, PIGX, ASCL2, SHISA4, ALDOC, DPY19L3, SLC7A11, MATK, FRMPD1, EPN1, SECTM1, RTN1, SLC12A2, AKAP6, ELFN1, MT3, BLM, C20orf204, FGF11, ZBTB7C, SLC24A3, PTPRG, NTM, PRTN3, SLC26A11, H2AZ2, HPCA, ZNF507, PSMF1, ELMO1, PBX4, INSYN1, NT5DC2, TMTC3, TFR2, NBL1, DENND1C, CA11, GLRA1, BACE1, PGD, SHROOM4, NELL2, NEDD4, ARHGAP45, HK1, DDIT4, SULF1, STXBP4, NRXN2, SIPA1, DPCD, SBK1, LITAF, ZMIZ1, TMX3, TXNIP, CCDC124, PPP1R1A, EDF1, FUT3, SCYL3, NKAIN3, AP4E1, IKZF4, INA, PIK3C3, MT-ND4, LCOR, GNAO1, AKAP12, HDAC4, QRFPR, MME, SLC5A3, KLHL4, SYN1, LMTK3, SYT1, CNOT6L, REC8, RHOA, NFIA, TSPAN15, PFKL, SCART1, COL23A1, PFKP, HSPB6, GTF3C1, TRIM47, VN1R1, PSMC2, PALM3, FSCN1, LY6E, IL6ST, TUBB4A, HIF3A, SHLD3, LGI4, IGF2R, ELK1, NR6A1, PKM, SH3RF1, PLD1, SCAMP2, WIPF3, PFKFB3, PRNP, RNF187, MNMIP1, PI4KA, MARK4, SEMA7A, HOXD4, KDSR, PITPNB, NDFIP1, AKAP1, UBE2W, ADGRG2, DOC2B, MT-ND4L, CCDC184, ENTREP2, LSM4, CCDC85C, FOXP1, ZKSCAN8, TCERG1L, DPYSL3, GPI, LINGO3, TRIM67, HOXB6, ATP2C1, MMP17, DDX60L, SMG7, MGAT3, MAF, RGS19, ATF5, RCN3, SLC2A1, SLC16A2, ANTXR1, HTR5A, CACNA1A, PPP2R1A, PITHD1, NPTXR, DLGAP3, PLXNA4, ABCG1, KIF26B, HOOK3, SMARCD3, POU3F1, TTC33, RSPH9, ASIC2, RBFOX3, LRRC8A, SLC25A37, SYCP2, MTA3, PFKFB4, BOK, NEFL, RRM2B, BASP1, RASGRP1, CRHR2, CEP131, FOXO6, NSG1, SLC25A12, UNG, SLC6A9, CLOCK, TACC2, COPS8, KCNF1, LHPP, SPR, ACSL4, ZNF407, NEFM, SERPINI2, KPNA1, PDK1, ZDHHC21, CPNE2, MPPED1, GPR137C, PAWR, ZEB2, HR, HEPH, PPP2R2C, CACNA2D1, TM9SF3, MCFD2, EFCAB5, AP2B1, RNF208, RNASEH1, VEGFA, VAT1L, CDHR1, NHERF2, SHC3, CNIH2, TFRC, CCND1, NIM1K, STMN1, CEP152, DDX52, GLRX2, TOX2, TNIP1, VDR, FXYD7, API5, DNAH6, TUBB2B, LRFN1, ENO2, PTGER4, KIDINS220, RGS11, PPFIA4, SCAPER, IGLON5, MAP3K8, YWHAQ, CALM3, WASF1, N4BP1, PYGO2, IDH3A, ENO3, SPOCK2, SLC16A3, PLCH2, MT-CO1, CPNE4, SLC7A6, FNDC10, SEMA5A, PCDH11Y, TMEM245, F8A1, TBL1X, GPRIN1, FAM8A1, NPFFR2, EVL, CCNC, KCNC1, HCN2, LAYN, PHF20L1, PRPH, SPTSSB, KCNB2, FBLN1, RTN4R, TAFA2, CDK14, SSX2IP, CTNNA2, NXPH1, SNCA, ARHGAP20, FMNL3, FOXO4, TMEM165, CBS, ATP1B2, GPR162, CIB2, BLTP3A, ADCY2, YBX2, FGF1, ATP1A3, PRRG4, VIM, MYADM, KCNN1, DPYSL4, KIF3B, ANGPTL4, HS3ST4, NREP, CPNE7, TMED5, SREK1IP1, GOT1, KBTBD11, PAICS, PCP4L1, PACS1, WSCD1, DCLK3, FLT4, PTPRJ, BNIP3, CDH6, FAM135A, TRH, COL6A6, PAQR9, ITPR1, PIEZO2, PGK1, VSTM2B, AGO1, MYCN, SUFU, SAR1B, THBS1, CDC42EP3, PMAIP1, MMP16, PCDH19, ZNF547, CLCN5, FZD5, HHIP, LHFPL6, ADCY1, MAFA, VSNL1, SRGAP1, PGAM4, RAE1, CXCR4, WEE1, YTHDF2, ATF7IP, ARHGAP33, KCND2, CDH8, FAM171A2, STC1, ACSS2, FBXO46, ZNF655, KDM4B, HOXC9, KISS1R, ENO1, CTXN1, HDAC2, E2F6, CACUL1, CHST11, RHOB, MIER1, RGMA, ZNF503, B3GNT5, PRR36, PLPPR2, TSTD2, PHYHIP, HK2, LMTK1, SLC30A10, PBX3
